Paper: PMC12872453
Source: Rummagene, which extracts columns of genes from supplementary tables. Genes are given as human symbols even where the study used another organism, and not in the table's order.

Column: 41564_2025_2241_MOESM14_ESM.xlsx-11A-Table_11A_Total_list_of_identified_protein-protein_interactions_between_effector_and_human_proteins
Genes (426): ACCS, ACOT8, AGR2, AGTRAP, AKAP9, ALAS1, AMOT, ANKRD28, APBB1IP, APPBP2, APPL2, ARID3A, ARL6IP1, ARRDC3, ASPG, ATN1, ATP5F1B, ATP5IF1, ATP6V0D1, BACH2, BANP, BCAR3, BCKDK, BCL6, BEGAIN, BIRC7, BNC2, BNIP2, BORCS6, CADPS, CAGE1, CALCOCO1, CAP1, CARD10, CARD9, CASK, CAVIN2, CBR1, CBY1, CBY2, CCDC102B, CCDC125, CCDC136, CCDC158, CCDC172, CCDC184, CCDC57, CCDC91, CCHCR1, CCNB1IP1, CCNDBP1, CCR9, CDR2, CDR2L, CEACAM6, CECR2, CENPH, CENPK, CEP126, CEP250, CEP44, CEP63, CEP70, CEP76, CIB1, CIT, CLEC17A, CLTCL1, CNNM1, CNOT2, CNOT7, CNTROB, COG6, COL17A1, CREB3L1, CREBZF, CRTC2, CTDSP2, CUL9, CYB5B, DAZAP2, DCP1B, DCTN2, DDIT4L, DDX17, DISC1, DLG2, DLG3, DMD, DNAAF11, DNAAF6, DNM2, DPPA4, DYNLT1, DZIP3, E2F4, EDA, EFHC2, EHMT2, EIF2B1, EMILIN1, EPN2, ETV6, EVI5, EXOSC8, FAM131C, FAM9A, FAM9B, FES, FHL3, FOXH1, FOXJ2, FOXP2, FSD2, FXR2, GADD45G, GGA1, GIGYF1, GLRX3, GMCL1, GMPPA, GOLGA2, GOLGA6A, GOLGA6L9, GPRASP3, GRIP1, GSTA4, GUCD1, HACE1, HID1, HINT2, HIP1, HMBOX1, HMG20A, HNRNPC, HOMER3, HOMEZ, HOOK2, HSF2BP, HSPB8, IFT88, IKBKG, IKZF3, IKZF4, INTS10, IP6K2, JSRP1, KANK1, KANK4, KCNIP1, KCNIP2, KCTD10, KCTD13, KCTD6, KCTD9, KEAP1, KIAA1328, KIAA1958, KIFAP3, KIFC3, KLHL12, KLHL2, KLHL3, KPRP, KRT10, KRT27, KRT31, KRT34, KRT38, KRT39, KRT75, KRT76, KRTAP1-1, KRTAP1-3, KRTAP10-5, KRTAP10-6, KRTAP10-9, KRTAP4-5, KRTAP5-1, KRTAP5-2, KRTAP5-7, KRTAP5-8, L3MBTL3, LATS2, LBX1, LCE2C, LCN2, LDB2, LDOC1, LHX2, LHX3, LNPK, LONRF1, LPIN2, LRRC73, LZTFL1, LZTS2, MAGEA12, MAGEA6, MAGEA8, MAGEB4, MAGI1, MAGI2, MAL2, MAP3K5, MARCO, MAT2A, MCC, MCM6, MDFI, MED1, MFF, MID1, MID2, MIF4GD, MINAR1, MINDY3, MMS22L, MPDZ, MPP7, MRFAP1L1, MSANTD4, MTUS2, MYOG, N4BP1, N4BP2, NAB2, NAGK, NAP1L2, NAV2, NEBL, NECAB1, NECAB2, NEDD4, NEDD9, NFE2L1, NFIX, NIF3L1, NOL4, NOTO, NRBP1, NUP62, NUTM1, OPLAH, OTX1, PAIP1, PAK5, PATJ, PAX5, PAX6, PCYT1A, PDCL2, PDE4DIP, PDZK1, PER2, PIBF1, PICK1, PKNOX1, PKNOX2, PM20D2, PML, PNMA1, PNMA2, PNMA5, POF1B, POU2F1, PPCDC, PPFIBP1, PPP1R13B, PRDM13, PRDM16, PRDM6, PRKAR1B, PROP1, PRPH, PRPSAP2, PSMC6, PSME3, PSTPIP1, PTPN21, PUF60, RAB11FIP3, RAB3IL1, RAB3IP, RAI1, RALYL, RBAK, RBM42, RDM1, REEP6, REL, RFX6, RHOXF2, RIMBP3, RINT1, RNF135, RNF20, RNF41, ROPN1, RPIA, RPS18, RREB1, RRM2B, RUNX1, S100A1, SCYL3, SDCBP, SEC16B, SEC23IP, SEC24C, SEPTIN3, SERTAD1, SERTAD2, SERTAD3, SF3B4, SFMBT1, SFN, SGTA, SGTB, SH3RF1, SHANK2, SMARCE1, SORBS3, SP4, SPAG5, SPATA18, SPTA1, SRSF11, SSBP3, SSX2IP, STAU1, STX2, SYCE1, SYCE2, TACC1, TADA3, TAF7L, TAX1BP1, TBC1D25, TBC1D5, TCF4, TCL1A, TEKT2, TEX11, TEX13A, TEX9, TFIP11, TH, THAP1, TNIP1, TOLLIP, TOX3, TP53BP2, TPD52L1, TRA2B, TRAF1, TRAF2, TRAF3, TRAF6, TRIM2, TRIM23, TRIM27, TRIM3, TRIM32, TRIM37, TRIM38, TRIM41, TRIM50, TRIM54, TRIM72, TRIM9, TRIP10, TRIP4, TRIP6, TSGA10, TSN, TSNAX, UBAP1, UBE4A, UBQLN1, UBQLN2, UBXN7, USH1C, USHBP1, USP54, VAC14, VCP, VIM, VPS37B, VPS52, VPS53, WAC, WASF1, XIRP1, XRCC4, ZBED1, ZBED4, ZBTB1, ZBTB10, ZBTB14, ZBTB2, ZBTB22, ZBTB26, ZBTB33, ZBTB34, ZBTB39, ZBTB48, ZBTB7B, ZBTB8A, ZBTB9, ZC4H2, ZEB1, ZMYND12, ZNF143, ZNF175, ZNF250, ZNF263, ZNF326, ZNF398, ZNF408, ZNF446, ZNF451, ZNF473, ZNF639, ZNF699, ZRANB1

Column: 41564_2025_2241_MOESM14_ESM.xlsx-11C-Table_11C_Human_effector-degree_distribution_of_HUMMIMAIN
Genes (403): ACCS, ACOT8, AGR2, AGTRAP, AKAP9, ALAS1, AMOT, ANKRD28, APBB1IP, APPBP2, APPL2, ARID3A, ARL6IP1, ARRDC3, ASPG, ATN1, ATP5F1B, ATP5IF1, ATP6V0D1, BACH2, BANP, BCAR3, BCKDK, BCL6, BEGAIN, BIRC7, BNC2, BNIP2, BORCS6, CADPS, CAGE1, CALCOCO1, CAP1, CARD10, CARD9, CASK, CAVIN2, CBR1, CBY1, CBY2, CCDC102B, CCDC125, CCDC136, CCDC158, CCDC172, CCDC184, CCDC57, CCDC91, CCHCR1, CCNB1IP1, CCNDBP1, CCR9, CDR2, CDR2L, CEACAM6, CECR2, CENPH, CENPK, CEP126, CEP250, CEP44, CEP63, CEP70, CEP76, CIB1, CIT, CLEC17A, CLTCL1, CNNM1, CNOT2, CNOT7, CNTROB, COG6, COL17A1, CREB3L1, CREBZF, CRTC2, CTDSP2, CUL9, CYB5B, DCP1B, DCTN2, DDIT4L, DDX17, DISC1, DLG2, DLG3, DMD, DNAAF11, DNAAF6, DNM2, DPPA4, DYNLT1, DZIP3, EDA, EFHC2, EHMT2, EIF2B1, EMILIN1, ETV6, EVI5, FAM131C, FAM9A, FAM9B, FES, FHL3, FOXH1, FOXJ2, FOXP2, FSD2, FXR2, GADD45G, GGA1, GIGYF1, GLRX3, GMCL1, GMPPA, GOLGA2, GOLGA6A, GOLGA6L9, GRIP1, GSTA4, GUCD1, HACE1, HID1, HINT2, HIP1, HMBOX1, HMG20A, HNRNPC, HOMER3, HOMEZ, HOOK2, HSF2BP, HSPB8, IFT88, IFTAP, IKBKG, IKZF3, IKZF4, INTS10, IP6K2, JSRP1, KANK1, KANK4, KCNIP1, KCTD10, KCTD6, KCTD9, KEAP1, KIAA1328, KIAA1958, KIFAP3, KIFC3, KLHL12, KLHL2, KLHL3, KPRP, KRT10, KRT27, KRT31, KRT34, KRT38, KRT39, KRT75, KRT76, KRTAP1-1, KRTAP1-3, KRTAP10-6, KRTAP10-9, KRTAP4-5, KRTAP5-1, KRTAP5-2, KRTAP5-7, KRTAP5-8, L3MBTL3, LATS2, LBX1, LCE2C, LCN2, LDB2, LDOC1, LHX2, LHX3, LNPK, LONRF1, LPIN2, LRRC73, LZTFL1, LZTS2, MAGEA12, MAGEA6, MAGEA8, MAGEB4, MAGI1, MAGI2, MARCO, MAT2A, MCC, MCM6, MDFI, MFF, MID1, MID2, MINAR1, MINDY3, MMS22L, MPDZ, MPP7, MRFAP1L1, MSANTD4, MTUS2, MYOG, N4BP1, N4BP2, NAB2, NAGK, NAP1L2, NAV2, NEBL, NECAB1, NECAB2, NEDD4, NEDD9, NFE2L1, NFIX, NOL4, NOTO, NRBP1, NUP62, NUTM1, OPLAH, OTX1, PAIP1, PAK5, PATJ, PAX5, PAX6, PCYT1A, PDCL2, PDE4DIP, PDZK1, PER2, PIBF1, PICK1, PKNOX1, PKNOX2, PML, PNMA1, PNMA2, PNMA5, POF1B, POU2F1, PPCDC, PPFIBP1, PPP1R13B, PRDM13, PRDM16, PRDM6, PRKAR1B, PROP1, PRPH, PRPSAP2, PSMC6, PSME3, PSTPIP1, PTPN21, PUF60, RAB11FIP3, RAB3IL1, RAB3IP, RAI1, RALYL, RBAK, RBM42, RDM1, REEP6, REL, RFX6, RHOXF2, RIMBP3, RINT1, RNF135, RNF20, RNF41, ROPN1, RPIA, RREB1, RRM2B, RUNX1, S100A1, SCYL3, SDCBP, SEC16B, SEC24C, SEPTIN3, SERTAD1, SERTAD3, SF3B4, SFMBT1, SFN, SGTA, SGTB, SH3RF1, SHANK2, SMARCE1, SORBS3, SP4, SPAG5, SPATA18, SPTA1, SRSF11, SSBP3, SSX2IP, STAU1, STX2, SYCE2, TACC1, TADA3, TAF7L, TAX1BP1, TBC1D25, TBC1D5, TCF4, TEKT2, TEX13A, TEX9, TFIP11, TH, TNIP1, TOLLIP, TOX3, TP53BP2, TPD52L1, TRA2B, TRAF1, TRAF2, TRAF3, TRAF6, TRIM2, TRIM23, TRIM27, TRIM3, TRIM32, TRIM37, TRIM38, TRIM41, TRIM50, TRIM54, TRIM72, TRIM9, TRIP10, TRIP4, TRIP6, TSGA10, TSN, TSNAX, UBAP1, UBE4A, UBQLN1, UBQLN2, UBXN7, USH1C, USHBP1, USP54, VAC14, VCP, VIM, VPS37B, VPS52, VPS53, WAC, WASF1, XIRP1, XRCC4, ZBED1, ZBED4, ZBTB1, ZBTB10, ZBTB14, ZBTB2, ZBTB22, ZBTB33, ZBTB39, ZBTB48, ZBTB7B, ZBTB8A, ZBTB9, ZC4H2, ZEB1, ZMYND12, ZNF143, ZNF175, ZNF250, ZNF263, ZNF326, ZNF398, ZNF408, ZNF446, ZNF473, ZNF639, ZNF699, ZRANB1

Column: 41564_2025_2241_MOESM14_ESM.xlsx-11E-Table_11E_Target_summary_and_convergence_results
Genes (404): ACCS, ACOT8, AGR2, AGTRAP, AKAP9, ALAS1, AMOT, ANKRD28, APBB1IP, APPBP2, APPL2, ARID3A, ARL6IP1, ARRDC3, ASPG, ATN1, ATP5F1B, ATP5IF1, ATP6V0D1, BACH2, BANP, BCAR3, BCKDK, BCL6, BEGAIN, BIRC7, BNC2, BNIP2, BORCS6, CADPS, CAGE1, CALCOCO1, CAP1, CARD10, CARD9, CASK, CAVIN2, CBR1, CBY1, CBY2, CCDC102B, CCDC125, CCDC136, CCDC158, CCDC172, CCDC184, CCDC57, CCDC91, CCHCR1, CCNB1IP1, CCNDBP1, CCR9, CDR2, CDR2L, CEACAM6, CECR2, CENPH, CENPK, CEP126, CEP250, CEP44, CEP63, CEP70, CEP76, CIB1, CIT, CLEC17A, CLTCL1, CNNM1, CNOT2, CNOT7, CNTROB, COG6, COL17A1, CREB3L1, CREBZF, CRTC2, CTDSP2, CUL9, CYB5B, DCP1B, DCTN2, DDIT4L, DDX17, DISC1, DLG2, DLG3, DMD, DNAAF11, DNAAF6, DNM2, DPPA4, DYNLT1, DZIP3, EDA, EFHC2, EHMT2, EIF2B1, EMILIN1, ETV6, EVI5, FAM131C, FAM9A, FAM9B, FES, FHL3, FOXH1, FOXJ2, FOXP2, FSD2, FXR2, GADD45G, GGA1, GIGYF1, GLRX3, GMCL1, GMPPA, GOLGA2, GOLGA6A, GOLGA6L9, GRIP1, GSTA4, GUCD1, HACE1, HID1, HINT2, HIP1, HMBOX1, HMG20A, HNRNPC, HOMER3, HOMEZ, HOOK2, HSF2BP, HSPB8, IFT88, IFTAP, IKBKG, IKZF3, IKZF4, INTS10, IP6K2, JSRP1, KANK1, KANK4, KCNIP1, KCTD10, KCTD6, KCTD9, KEAP1, KIAA1328, KIAA1958, KIFAP3, KIFC3, KLHL12, KLHL2, KLHL3, KPRP, KRT10, KRT27, KRT31, KRT34, KRT38, KRT39, KRT75, KRT76, KRTAP1-1, KRTAP1-3, KRTAP10-5, KRTAP10-6, KRTAP10-9, KRTAP4-5, KRTAP5-1, KRTAP5-2, KRTAP5-7, KRTAP5-8, L3MBTL3, LATS2, LBX1, LCE2C, LCN2, LDB2, LDOC1, LHX2, LHX3, LNPK, LONRF1, LPIN2, LRRC73, LZTFL1, LZTS2, MAGEA12, MAGEA6, MAGEA8, MAGEB4, MAGI1, MAGI2, MARCO, MAT2A, MCC, MCM6, MDFI, MFF, MID1, MID2, MINAR1, MINDY3, MMS22L, MPDZ, MPP7, MRFAP1L1, MSANTD4, MTUS2, MYOG, N4BP1, N4BP2, NAB2, NAGK, NAP1L2, NAV2, NEBL, NECAB1, NECAB2, NEDD4, NEDD9, NFE2L1, NFIX, NOL4, NOTO, NRBP1, NUP62, NUTM1, OPLAH, OTX1, PAIP1, PAK5, PATJ, PAX5, PAX6, PCYT1A, PDCL2, PDE4DIP, PDZK1, PER2, PIBF1, PICK1, PKNOX1, PKNOX2, PML, PNMA1, PNMA2, PNMA5, POF1B, POU2F1, PPCDC, PPFIBP1, PPP1R13B, PRDM13, PRDM16, PRDM6, PRKAR1B, PROP1, PRPH, PRPSAP2, PSMC6, PSME3, PSTPIP1, PTPN21, PUF60, RAB11FIP3, RAB3IL1, RAB3IP, RAI1, RALYL, RBAK, RBM42, RDM1, REEP6, REL, RFX6, RHOXF2, RIMBP3, RINT1, RNF135, RNF20, RNF41, ROPN1, RPIA, RREB1, RRM2B, RUNX1, S100A1, SCYL3, SDCBP, SEC16B, SEC24C, SEPTIN3, SERTAD1, SERTAD3, SF3B4, SFMBT1, SFN, SGTA, SGTB, SH3RF1, SHANK2, SMARCE1, SORBS3, SP4, SPAG5, SPATA18, SPTA1, SRSF11, SSBP3, SSX2IP, STAU1, STX2, SYCE2, TACC1, TADA3, TAF7L, TAX1BP1, TBC1D25, TBC1D5, TCF4, TEKT2, TEX13A, TEX9, TFIP11, TH, TNIP1, TOLLIP, TOX3, TP53BP2, TPD52L1, TRA2B, TRAF1, TRAF2, TRAF3, TRAF6, TRIM2, TRIM23, TRIM27, TRIM3, TRIM32, TRIM37, TRIM38, TRIM41, TRIM50, TRIM54, TRIM72, TRIM9, TRIP10, TRIP4, TRIP6, TSGA10, TSN, TSNAX, UBAP1, UBE4A, UBQLN1, UBQLN2, UBXN7, USH1C, USHBP1, USP54, VAC14, VCP, VIM, VPS37B, VPS52, VPS53, WAC, WASF1, XIRP1, XRCC4, ZBED1, ZBED4, ZBTB1, ZBTB10, ZBTB14, ZBTB2, ZBTB22, ZBTB33, ZBTB39, ZBTB48, ZBTB7B, ZBTB8A, ZBTB9, ZC4H2, ZEB1, ZMYND12, ZNF143, ZNF175, ZNF250, ZNF263, ZNF326, ZNF398, ZNF408, ZNF446, ZNF473, ZNF639, ZNF699, ZRANB1

Column: 41564_2025_2241_MOESM15_ESM.xlsx-12A-Unnamed_1
Genes (63): ARRB1, BAIAP2L1, CASP4, CASP8, CASP9, CDC42, CENPH, CLK1, DHFR, DNAJB11, DNAJC14, DRG2, ERI3, FADD, FRMD3, HMGN2, HPCAL1, HPCAL4, IKBKG, KIF15, KLC1, KRT18, LMO4, MAD2L2, MAP2K2, METTL2A, MRFAP1L1, NCALD, NHERF2, NMI, PDE6D, PENK, PIH1D1, PKN2, POLR2E, PSMC1, PTP4A1, RAC1, RACK1, RBCK1, RELA, RHOA, RHPN1, RIC8A, RIPK1, RNF5, RPS6KA1, SEC24A, SEC24B, SEC24D, SLC7A5, SNTA1, SNX9, STK16, TRADD, TRNT1, TXN, UBE2D1, UBE2D2, UBE2D3, UBE2L3, XTBD1, ZNHIT1

Column: 41564_2025_2241_MOESM15_ESM.xlsx-12B-Unnamed_1
Genes (73): ACAD8, ACER2, ADAMTSL5, AHDC1, AKAP11, ARL3, BAZ2B, CHCT1, COA5, COQ6, CSN3, DCAF16, DGAT2, DNM3, DOCK3, DPP9, ELL3, EPS15L1, EXOSC5, FAHD2A, FASTKD2, FBXL7, GADD45GIP1, GSTO2, HDAC10, HELLS, HPF1, IPO13, KAZN, KCNJ6, KIAA0930, KRT33B, L2HGDH, LPAR1, LRRC28, MED24, NAALADL1, NEK5, OLFML1, OMA1, ORC6, PATZ1, PCDHGB5, PIPOX, PLK2, PRNP, PRPF38A, PTPRM, RBM33, RDM1, RPS15, RPS26, RUMY2, SAMTOR, SCP2, SELENOP, SETD9, SLC35G1, SLC39A11, SPIN2B, SSTR3, SYCP3, SYNGR2, TGOLN2, TMEM230, TMEM60, TMEM79, TNFRSF25, TPPP2, TRIP11, USP1, YPEL5, ZNF140

Column: 41564_2025_2241_MOESM16_ESM.xlsx-13A-Unnamed_1
Genes (122): ACAD8, ACER2, ADAMTSL5, AHDC1, AKAP11, ARL3, ARRB1, BAIAP2L1, BAZ2B, CASP8, CASP9, CDC42, CENPH, CHCT1, CLK1, COA5, COQ6, CSN3, DCAF16, DGAT2, DHFR, DNAJB11, DNAJC14, DNM3, DOCK3, DPP9, DRG2, ELL3, EPS15L1, ERI3, EXOSC5, FADD, FAHD2A, FASTKD2, FBXL7, FRMD3, GADD45GIP1, GSTO2, HDAC10, HELLS, HMGN2, HPCAL1, HPF1, IKBKG, IPO13, KAZN, KCNJ6, KIAA0930, KLC1, KRT18, KRT33B, L2HGDH, LMO4, LPAR1, LRRC28, MAD2L2, MAP2K2, METTL2A, MRFAP1L1, NAALADL1, NCALD, NEK5, NHERF2, NMI, OLFML1, OMA1, ORC6, PATZ1, PCDHGB5, PENK, PIPOX, PKN2, PLK2, POLR2E, PRNP, PRPF38A, PSMC1, PTP4A1, PTPRM, RAC1, RBM33, RDM1, RELA, RHPN1, RIC8A, RIPK1, RNF5, RPS15, RPS26, RPS6KA1, RUMY2, SAMTOR, SCP2, SEC24D, SELENOP, SETD9, SLC35G1, SLC39A11, SNX9, SPIN2B, SSTR3, STK16, SYCP3, SYNGR2, TGOLN2, TMEM230, TMEM60, TMEM79, TNFRSF25, TPPP2, TRIP11, TRNT1, TXN, UBE2D1, UBE2D2, UBE2D3, UBE2L3, USP1, XTBD1, YPEL5, ZNF140, ZNHIT1

Column: 41564_2025_2241_MOESM16_ESM.xlsx-13C-Table_13C_Yeast_growth_scoring_and_identification_of_interacting_pairs_for_hsPRS-v2_and_hsRRS-v2_in_configuration_1; 41564_2025_2241_MOESM16_ESM.xlsx-13D-Table_13D_Yeast_growth_scoring_and_identification_of_interacting_pairs_for_hsPRS-v2_and_hsRRS-v2_in_configuration_2
Genes (133): ABCF3, ARFIP2, ARHGAP1, ARHGEF15, ARL6IP6, ARMC1, ATAD2, BATF, BCL2L1, BEST1, BOC, BTRC, C3orf38, CASP3, CASP7, CASP9, CGB5, CKS1B, CLEC2D, CRADD, CRIPT, CSGALNACT2, CTCF, CWF19L1, CXCL11, DBN1, DCP1A, DCTN6, DDIT3, DNAJA1, DRAP1, EIF3E, FAAP24, FANCC, FANCG, FOS, GCG, GINS3, GMPPA, GRAP2, GRB2, GTF2F2, HBB, HBZ, HGS, HNRNPLL, HPCAL4, HSP90AA1, IGFBP4, KHDC4, KLHL6, L3MBTL2, LAT, LMBR1L, LMNB1, LSM2, LSM3, MAD1L1, MCCC1, MCM10, MCM3, MCM5, MCMBP, MIIP, MRPS25, MUC7, NCBP2, NCK1, NDFIP1, NECTIN2, NFE2L1, NOD1, NPC2, NPDC1, NQO2, NRG1, NTF4, NUDT4, NUP62CL, ORC4, PCNA, PDPK1, PEX11B, PEX16, PEX19, PEX3, PGAP2, PHF21B, PLXNA4, PPIL3, PPP3R1, PRRC2B, PSEN2, RAB3IP, RACK1, RAD23A, RAN, RB1, REM2, RIC3, RTL10, SALL2, SEMA4G, SF3A1, SKP2, SLC22A15, SLC35G2, SLC39A14, SMAD4, SNX21, STAC3, STK25, STX5, SYCE1, TIRAP, TM4SF4, TP53, TSTD2, UBE2G2, UBE2I, UBLCP1, UGGT2, VAV1, VILL, WDR41, WDR62, ZBTB16, ZBTB25, ZC3HC1, ZCCHC9, ZNF213, ZNF350, ZNF688

Column: 41564_2025_2241_MOESM16_ESM.xlsx-13C-Unnamed_1; 41564_2025_2241_MOESM16_ESM.xlsx-13D-Unnamed_1
Genes (121): ACVR1, AKT1, APOD, ARF1, ARSA, ASS1, ATF3, ATP5PO, BAD, BAK1, BDNF, BMP5, BTC, BYSL, CA2, CANX, CASP2, CBLB, CD151, CD34, CD81, CDK2, CEBPG, CENPA, CGA, CKB, CLPTM1, CNN1, COPB1, DDIT3, DEFA3, DLX4, DR1, DUT, EMD, ERBB3, ETF1, FABP4, FABP7, FANCA, FAS, FEN1, FKBP3, GADD45A, GALK1, GCDH, GP1BA, GPD2, GPR18, GRB2, GRIK2, GTF2F1, H1-2, HBA2, HCLS1, HDAC1, HIF1A, HLA-DMB, IFIT1, IGF2, INPP1, ITPA, ITPK1, JUNB, LAMP2, LCP2, LMNA, LSM3, LUM, MAD2L1, MAFG, MAOB, MCM2, MNAT1, MOBP, NAT2, NCBP1, NDP, NF2, NFIB, NKX2-5, NONO, NR3C1, NUDT2, ORC2, OSM, PBX2, PDE4D, PDE9A, PDGFRA, PDHB, PEX14, PEX19, PMCH, PPP3CA, PPP6C, PROS1, PSMD12, PSMD4, PSMD5, RAB3B, RAC1, RBM3, RCC1, RFX3, RGR, RHOA, RHOC, RIPK2, RXRB, SCARB1, SERPINB3, SHMT2, SKP1, SLC25A6, SLC6A1, SMAD1, SMAD4, TP53, VEGFD, XIAP

Column: 41564_2025_2241_MOESM17_ESM.xlsx-14A-Table_14A_Raw_data_yN2H
Genes (276): ACOT12, ACVR1, AHDC1, AKAP11, AKT1, ARF1, ARL3, ARRB1, ARSA, ASS1, ATF3, ATP5F1B, ATP5PO, BAD, BAIAP2L1, BAK1, BANP, BAZ2B, BDNF, BMP5, BTC, BYSL, CAGE1, CANX, CASP2, CASP4, CASP8, CASP9, CBLB, CBY1, CCDC102B, CCDC184, CCDC57, CCDC91, CD19, CD34, CD81, CDC42, CDK2, CEBPG, CENPK, CEP250, CEP76, CGA, CHCT1, CIB1, CLK1, CLPTM1, CLTCL1, CNN1, CNOT7, COA5, COG6, COLEC12, COPB1, CORO1B, CREBZF, CSN3, CUL9, DCAF16, DCTN2, DDIT3, DEFA3, DEFB115, DGAT2, DHFR, DLX4, DNAJB11, DOCK3, DPPA4, DR1, DRG2, DUT, DYNLT1, EFHC2, EIF2B1, ELL3, EMD, EPS15L1, ERBB3, ERI3, EXOSC5, FABP4, FAHD2A, FAM9A, FAS, FASTKD2, FEN1, FOXJ2, FRMD3, FSD2, GADD45A, GADD45G, GMCL1, GOLGA2, GOLGA6L9, GPD2, GPR18, GRB2, GRIK2, GRIP1, GSTO2, GTF2F1, HBA2, HCLS1, HELLS, HMG20A, HMGN2, HPCAL1, HPCAL4, HPF1, HSF2BP, IFIT1, INPP1, ITPA, JUNB, KAZN, KCNH8, KCNJ6, KCTD6, KCTD9, KIAA1328, KLC1, KRT27, KRT34, KRT75, KRTAP1-1, KRTAP5-1, L3MBTL3, LCP2, LMNA, LMO4, LPAR1, LPIN2, LUM, MAD2L2, MAOB, MCM2, MDFI, MED24, MFF, MOBP, MPP7, MRFAP1L1, MSANTD4, MTUS2, N4BP2, NAALADL1, NAP1L2, NCALD, NDP, NECAB2, NEK5, NF2, NFIB, NMI, NONO, NOTO, NUDT2, NUP62, NUTM1, ORC2, ORC6, OSM, PAIP1, PAPPA2, PATZ1, PAX5, PCDHGB5, PDE4D, PDE4DIP, PDE6D, PDE9A, PDHB, PENK, PEX14, PEX19, PICK1, PKNOX1, PLK2, PMCH, PNMA2, POLR2E, PPP1R13B, PPP3CA, PPP6C, PROP1, PROS1, PRPF38A, PRPSAP2, PSMC1, PSMD12, PSMD5, PSTPIP1, PTP4A1, PTPRM, PUF60, RAC1, RBM33, RDM1, REEP6, REL, RELA, RFX3, RGR, RHOA, RHOC, RHPN1, RIC8A, RIPK2, RNF20, RNF5, RPS15, RPS26, RUMY2, RXRB, S100A1, SAMTOR, SCARB1, SCP2, SDCBP, SEC24D, SELENOP, SETD9, SGTA, SHANK2, SKP1, SLC35G1, SMAD1, SMAD4, SPANXC, SSBP3, SSTR3, SSX2IP, STK16, STPG4, SYCP3, SYNGR2, TACC1, TADA3, TAF7L, TBCCD1, TCF4, TFIP11, TGOLN2, TP53, TRAF1, TRAF2, TRIM27, TRIM50, TRNT1, TSN, TSNAX, TTLL13, TXN, UBE2D1, UBE2D2, UBE2D3, UBQLN2, USP1, USP54, VAC14, VEGFD, VPS52, XIAP, YPEL5, ZBED1, ZBED4, ZBTB14, ZBTB8A, ZMYND12, ZNF326, ZNF398, ZNF639, ZNF699, ZNHIT1

Column: 41564_2025_2241_MOESM17_ESM.xlsx-14A-Unnamed_1
Genes (323): ABCF3, ACAD8, ACER2, ACOT12, AHDC1, AKAP11, APPL2, ARFIP2, ARHGEF15, ARL3, ARL6IP6, ARMC1, ARRB1, ATAD2, ATP5F1B, BAIAP2L1, BANP, BATF, BAZ2B, BCL2L1, BCL6, BEST1, BTRC, C3orf38, CAGE1, CASP3, CASP4, CASP7, CASP8, CASP9, CBY1, CCDC184, CCDC57, CCDC91, CCHCR1, CD19, CDC42, CDR2L, CENPH, CENPK, CEP250, CEP44, CEP76, CGB5, CHCT1, CIB1, CKS1B, CLEC2D, CLTCL1, COA5, COLEC12, COQ6, CRADD, CREB3L1, CREBZF, CRIPT, CSN3, CTCF, CUL9, CWF19L1, CXCL11, DBN1, DCAF16, DCP1A, DCTN2, DDIT3, DEFB115, DGAT2, DHFR, DNAJB11, DNM3, DOCK3, DPP9, DPPA4, DRAP1, DRG2, DYNLT1, ECHDC3, EIF2B1, EIF3E, ELL3, ERI3, EVI5, EXOSC5, FAAP24, FADD, FAHD2A, FAM9A, FASTKD2, FBXL7, FOS, FOXJ2, FRMD3, FSD2, GADD45G, GCG, GINS3, GMCL1, GOLGA2, GOLGA6L9, GRAP2, GRB2, GSTO2, GTF2F2, HBB, HDAC10, HELLS, HGS, HIP1, HMG20A, HMGN2, HNRNPLL, HPCAL1, HPCAL4, HPF1, HSF2BP, IKBKG, IPO13, KAZN, KCNH8, KCNJ6, KCTD6, KEAP1, KHDC4, KIAA0930, KIAA1328, KIFC3, KLC1, KRT18, KRT27, KRT31, KRT33B, KRT34, KRT75, KRTAP1-1, KRTAP10-5, KRTAP10-6, KRTAP5-1, L2HGDH, L3MBTL2, L3MBTL3, LAT, LMO4, LPAR1, LSM3, LZTS2, MAD2L2, MAGEA6, MAGI1, MAP2K2, MCM10, MCM3, MCM5, MCMBP, MDFI, MED24, MFF, MIIP, MPP7, MRFAP1L1, MRPS25, MSANTD4, MTUS2, N4BP2, NAALADL1, NAP1L2, NCALD, NCK1, NECAB2, NEK5, NHERF2, NMI, NOD1, NOTO, NPC2, NRG1, NTF4, NUDT4, NUP62, NUP62CL, NUTM1, OLFML1, OMA1, ORC6, PAIP1, PAPPA2, PATZ1, PAX5, PCDHGB5, PCNA, PDE4DIP, PDE6D, PDPK1, PENK, PEX11B, PEX19, PEX3, PGAP2, PHF21B, PICK1, PIPOX, PKNOX1, PLK2, PLXNA4, PNMA2, POLR2E, PPP1R13B, PPP3R1, PRNP, PROP1, PRPF38A, PRPSAP2, PRRC2B, PSMC1, PSTPIP1, PTP4A1, PUF60, RAB3IP, RAC1, RACK1, RB1, RBM33, RDM1, REEP6, REL, RELA, REM2, RHOA, RHPN1, RIC3, RIC8A, RIPK1, RNF135, RNF5, RPS15, RPS26, RTL10, RUMY2, S100A1, SALL2, SAMTOR, SCP2, SEC24D, SELENOP, SEMA4G, SERTAD1, SETD9, SGTA, SHANK2, SKP2, SLC22A15, SLC35G1, SLC39A14, SLC7A5, SMAD4, SNTA1, SNX21, SPANXC, SPIN2B, SRSF11, SSBP3, SSTR3, SSX2IP, STK16, STK25, STPG4, SYCE1, SYCP3, SYNGR2, TACC1, TADA3, TAF7L, TAX1BP1, TBCCD1, TCF4, TFIP11, TGOLN2, TIRAP, TMEM230, TMEM60, TMEM79, TPPP2, TRAF1, TRAF2, TRIM27, TRIM50, TRNT1, TSN, TSNAX, TSTD2, TTLL13, TXN, UBE2D1, UBE2D2, UBE2D3, UBE2I, UBLCP1, UBQLN2, UGGT2, USP1, USP54, VAV1, VPS52, WDR62, XTBD1, YPEL5, ZBED1, ZBED4, ZBTB1, ZBTB14, ZBTB25, ZBTB7B, ZBTB8A, ZC3HC1, ZMYND12, ZNF140, ZNF326, ZNF350, ZNF398, ZNF639, ZNF688, ZNF699, ZNHIT1

Column: 41564_2025_2241_MOESM18_ESM.xlsx-Supplementary_Data_15-Unnamed_2
Genes (207): A2M, ABHD17A, ACTB, ANKRD12, ANO2, ANXA2, ANXA5, ARF6, ARFGEF1, ARID2, ARRB1, ASTE1, BAG6, BAIAP2, BAIAP2L1, BCL2L13, BLVRB, BRK1, CACNA1A, CAPG, CASP4, CASP8, CASP9, CCHCR1, CCNL1, CD151, CD63, CD74, CD83, CD99, CDC42, CEACAM19, CENPH, CEP85, CFL1, CTDSPL2, CUTA, DHFR, DNAJB11, DRG2, DYNLT1, EFEMP1, EFEMP2, EIF2S3, EIF4E3, ERI3, EVL, FADD, FBLN5, FHL2, FMNL1, FNBP1L, FRMD3, FXYD5, FYRD1, GHITM, GLMP, GPR85, HGS, HLA-C, HLA-DRB1, HLA-DRB5, HMGN2, HPCAL1, HPCAL4, HTRA2, IFI27, IFT20, IL13RA1, ITGB3BP, KHDC4, KLC1, KRT18, LARP1, LGALS3, LIN7C, LMO4, LRRC18, LRSAM1, MAD2L2, MAGI2, MAGI3, MAPK1, MAPK7, MAT2A, MATN2, METTL2A, MLF1, MLH1, MRFAP1L1, MTO1, N4BP2L2, NCALD, NCK1, NCOR2, NFKB1, NHERF1, NHERF2, NMI, NPIPB3, OTUB1, PACSIN2, PAIP2, PBRM1, PCBP1, PDE4DIP, PDE6D, PDZD11, PDZD8, PENK, PER3, PFKFB3, PIAS3, PIK3R1, PLEKHM1, PLEKHM2, PLSCR1, PMEL, POLR2E, PPIG, PPP1R10, PPP2R5B, PPWD1, PSME3, PTBP1, PTK2, PTK2B, PTP4A1, PTPN6, RAB1A, RABAC1, RABEP1, RAC1, RACK1, RB1, RBCK1, RBFOX2, RBM22, RBM25, RBP7, RELA, RGS3, RHOA, RHOC, RHPN1, RIC8A, RIPK1, RNF149, RNF31, RPL3, RTN1, RTN4, SEC24B, SEC31A, SERTAD1, SETDB1, SHOC1, SLC3A2, SMC6, SNTA1, SNTB2, SNX2, SNX27, SNX33, SNX6, SNX9, SORBS3, SPEN, STAG3, STAT3, STK16, STK17A, SUMO2, TAB3, TCOF1, TMED10, TMEM60, TNFRSF14, TNIP1, TPT1, TRADD, TRIP6, TRNT1, TRPS1, TSC22D4, TSG101, TXN, TXNDC11, UBC, UBE2D2, UBE2D3, UBE2L3, UFC1, UTRN, VASP, VCL, WAS, WASL, WDR88, XAF1, YWHAB, YWHAQ, YWHAZ, ZEB1, ZMIZ1, ZNF3, ZNF626

Column: 41564_2025_2241_MOESM20_ESM.xlsx-17A-Table_17A_Prediction_of_interaction_interface_structure_by_AlphaFold2
Genes (90): AGR2, ALAS1, ANKRD28, APPL2, ARRDC3, BANP, BNC2, BORCS6, CBR1, CCDC102B, CCDC125, CCDC136, CCDC172, CCNB1IP1, CENPK, CNNM1, CNOT7, CYB5B, DAZAP2, DNAAF11, DNAAF6, DPPA4, DYNLT1, EHMT2, EVI5, FOXH1, FXR2, GADD45G, HOMER3, HOMEZ, HSF2BP, HSPB8, IKZF3, KCTD13, KCTD6, KEAP1, KPRP, KRT27, LBX1, LZTS2, MAGEA6, MAGEA8, MDFI, MFF, MPP7, N4BP2, NAB2, NECAB2, NEDD9, NOTO, NUTM1, PAX5, PAX6, PDE4DIP, PICK1, PKNOX2, PNMA1, PRDM16, PROP1, RALYL, REL, RFX6, RHOXF2, ROPN1, SEC24C, SEPTIN3, SERTAD1, SFN, SGTA, SHANK2, SORBS3, SP4, SPAG5, SSX2IP, TCF4, TEX13A, TPD52L1, TRAF2, TRIM50, TRIP6, TSNAX, UBAP1, UBE4A, USP54, VAC14, VPS37B, ZBED1, ZBED4, ZBTB10, ZEB1

Column: 41564_2025_2241_MOESM20_ESM.xlsx-17B-Unnamed_2
Genes (21): HOMEZ, HSF2BP, KCTD6, LBX1, LZTS2, MAGEA6, NECAB2, NOTO, NUTM1, PAX5, PAX6, PDE4DIP, PICK1, PROP1, REL, SP4, TCF4, TRAF2, UBAP1, VAC14, ZBED4

Column: 41564_2025_2241_MOESM20_ESM.xlsx-17C-Table_17C_Effector_interface_structure_similarity
Genes (47): ANKRD28, APPL2, BANP, BNC2, CCDC125, CCDC136, CNNM1, CYB5B, DYNLT1, EHMT2, EVI5, FXR2, HOMER3, HSF2BP, KCTD13, KCTD6, KPRP, KRT27, LBX1, LZTS2, MID1, NECAB2, NEDD9, NOTO, NUTM1, PDE4DIP, PKNOX2, PRDM16, RALYL, RFX6, ROPN1, SEPTIN3, SERTAD1, SORBS3, SPAG5, SSX2IP, TCF4, TEX13A, TPD52L1, TRAF2, UBAP1, USP54, VAC14, ZBED1, ZBED4, ZBTB10, ZEB1

Column: 41564_2025_2241_MOESM20_ESM.xlsx-17C-Unnamed_1
Genes (43): ANKRD28, APPL2, BORCS6, CCDC125, CENPK, COG6, DAZAP2, EHMT2, EVI5, FOXH1, FXR2, HOMEZ, HSF2BP, IKZF3, KCTD13, KCTD6, KPRP, KRT27, LBX1, LZTS2, NECAB2, PAX5, PAX6, PDE4DIP, PICK1, PRDM16, RALYL, ROPN1, SERTAD1, SORBS3, SP4, SSX2IP, TEX13A, TPD52L1, TRAF2, TRIM50, TRIP6, UBAP1, VPS37B, ZBED1, ZBED4, ZBTB10, ZEB1

Column: 41564_2025_2241_MOESM20_ESM.xlsx-17D-Unnamed_1
Genes (63): AGR2, ALAS1, ANKRD28, APPL2, ARRDC3, BNC2, BORCS6, CCDC102B, CCDC125, CCDC136, CCDC172, CCNB1IP1, CNNM1, CNOT7, CYB5B, DNAAF11, DNAAF6, DPPA4, EHMT2, EVI5, FXR2, HOMER3, HOMEZ, HSPB8, KCTD6, KEAP1, KRT27, LBX1, LZTS2, MAGEA6, MAGEA8, MFF, MID1, MPP7, N4BP2, NAB2, NECAB2, NEDD9, NOTO, PAX5, PAX6, PDE4DIP, PICK1, PKNOX2, PNMA1, PROP1, RALYL, REL, RFX6, RHOXF2, SEC24C, SGTA, SHANK2, SSX2IP, TCF4, TEX13A, TRAF2, UBAP1, USP54, VAC14, VPS37B, ZBED4, ZEB1

Column: 41564_2025_2241_MOESM21_ESM.xlsx-18A-Unnamed_1
Genes (36): CASK, CIT, DLG2, DLG3, EFHC2, FES, HOMER3, HSF2BP, KCNIP1, KEAP1, LATS2, MAGI1, MAGI2, MPDZ, MPP7, NEDD9, NRBP1, PAK5, PATJ, PDZK1, PICK1, PSTPIP1, SCYL3, SDCBP, SHANK2, SPTA1, TRAF1, TRAF2, TRAF3, TRAF6, TRIM37, TRIP10, UBQLN2, USH1C, VAC14, ZMYND12

Column: 41564_2025_2241_MOESM22_ESM.xlsx-19B-Unnamed_1
Genes (13): CASK, DLG2, DLG3, MAGI1, MAGI2, MPDZ, MPP7, PATJ, PDZK1, PICK1, SDCBP, SHANK2, USH1C

Column: 41564_2025_2241_MOESM23_ESM.xlsx-20C-Unnamed_3
Genes (17): ACOT8, ALAS1, ASPG, ATP5F1B, ATP6V0D1, BAAT, CBR1, EHMT2, GMPPA, LPIN2, MAT2A, NAGK, OPLAH, PPCDC, RPIA, RRM2B, TH
